Paper: PMC4131484
Source: Rummagene, which extracts columns of genes from supplementary tables. Genes are given as human symbols even where the study used another organism, and not in the table's order.

Column: 2040-2392-5-41.nxml--Unnamed_0
Caption: with energy metabolism, astrocyte function, myelination and synaptic vesicles in accordance with literature evidence [4-**2**]  SRM-MS testing of targeted candidate proteins in post mortem prefrontal cortex and cerebellum from autism patients compared to matched controlsPathwaysCell adhesionAstrocyteVIMEEnergyMyelinMBPMOGPLP1Synaptic vesicleSTX1ASTXBP1SYN2SYT1PACSIN1
Genes (8): MBP SYN2 PACSIN1 STX1A STXBP1 MOG PLP1 SYT1
